Paper: PMC4289115 (part 13 of 16)
Source: Rummagene, which extracts columns of genes from supplementary tables. Genes are given as human symbols even where the study used another organism, and not in the table's order.

Column: NIHMS636733-supplement-1.xlsx-Supplementary_Table_7-Unnamed_626
Caption: We searched publically available databases, published reports, and our unpublished sequencing data (**Supplementary Table 1**)
Genes (13): IDI1 KDM4A LMO4 NOTCH4 PAK1IP1 PPP2CB PRMT2 PSAT1 SH3GLB1 SLC26A4 SLC7A11 SNRPA VTA1

Column: NIHMS636733-supplement-1.xlsx-Supplementary_Table_7-Unnamed_627
Caption: We searched publically available databases, published reports, and our unpublished sequencing data (**Supplementary Table 1**)
Genes (13): BUD23 IDO1 KHDRBS1 LPCAT3 NPM1 PARVB PPP2R1A PRMT5 PSIP1 SH3PXD2A SLC2A4 SLFN13 SNRPA1

Column: NIHMS636733-supplement-1.xlsx-Supplementary_Table_7-Unnamed_628
Caption: We searched publically available databases, published reports, and our unpublished sequencing data (**Supplementary Table 1**)
Genes (13): IFI16 KHDRBS2 LRRFIP2 NPRL2 PCID2 PPP2R5D PRPF31 PSPH SHISA3 SLC31A1 SMCR8 SNRPB WDR62

Column: NIHMS636733-supplement-1.xlsx-Supplementary_Table_7-Unnamed_629
Caption: We searched publically available databases, published reports, and our unpublished sequencing data (**Supplementary Table 1**)
Genes (13): IFNA2 KHNYN LSM1 NR1D1 PCOLCE2 PPP3CA PRPS1 PSTPIP1 PYM1 SHISA5 SLC39A6 SMOX SNRPB2

Column: NIHMS636733-supplement-1.xlsx-Supplementary_Table_7-Unnamed_630
Caption: We searched publically available databases, published reports, and our unpublished sequencing data (**Supplementary Table 1**)
Genes (12): IFNAR1 LSM4 NR6A1 PCLAF PDAP1 PPP3CC PRPS2 SHOC2 SLC39A7 SNRPC SNTB1 WSB1

Column: NIHMS636733-supplement-1.xlsx-Supplementary_Table_7-Unnamed_631
Caption: We searched publically available databases, published reports, and our unpublished sequencing data (**Supplementary Table 1**)
Genes (13): IFRD2 LSM5 NRAS PDCD11 PPP6C PRR5 PTER SIDT2 SLC39A8 SNRPD2 SNX16 WASHC5 YWHAH

Column: NIHMS636733-supplement-1.xlsx-Supplementary_Table_7-Unnamed_632
Caption: We searched publically available databases, published reports, and our unpublished sequencing data (**Supplementary Table 1**)
Genes (13): GARRE1 IFT20 LSS NTHL1 PDCD2L PRDM2 PRR7 PTGER4 SIK3 SLC43A1 SNRPD3 SP100 ZBED5

Column: NIHMS636733-supplement-1.xlsx-Supplementary_Table_7-Unnamed_633
Caption: We searched publically available databases, published reports, and our unpublished sequencing data (**Supplementary Table 1**)
Genes (12): IGBP1 LUC7L3 NTN3 PDCD5 PRDX1 PRRC2C PTGR1 SIRT1 SLC5A6 SNRPE SP3 ZBTB7A

Column: NIHMS636733-supplement-1.xlsx-Supplementary_Table_7-Unnamed_634
Caption: We searched publically available databases, published reports, and our unpublished sequencing data (**Supplementary Table 1**)
Genes (13): IGF1R KHDC4 LXN NUBP1 PDE4A PRDX2 PRTN3 PTH2R SLAIN2 SLC7A1 SNRPF SPG11 ZC3HC1

Column: NIHMS636733-supplement-1.xlsx-Supplementary_Table_7-Unnamed_635
Caption: We searched publically available databases, published reports, and our unpublished sequencing data (**Supplementary Table 1**)
Genes (13): IGF2BP3 LY6E NUBP2 PEBP1 PRELID1 PSMA2 PTK2B SLBP SMAD3 SNRPG SQSTM1 TMEM131L ZCCHC10

Column: NIHMS636733-supplement-1.xlsx-Supplementary_Table_7-Unnamed_636
Caption: We searched publically available databases, published reports, and our unpublished sequencing data (**Supplementary Table 1**)
Genes (11): ICE1 LYN NUDT6 PEMT PSMA5 PTP4A3 SLC25A34 SMC1A SNX4 SRD5A1 ZMYM1

Column: NIHMS636733-supplement-1.xlsx-Supplementary_Table_7-Unnamed_637
Caption: We searched publically available databases, published reports, and our unpublished sequencing data (**Supplementary Table 1**)
Genes (12): KIF17 LYPLA1 NUFIP1 PES1 PRKCG PSMA7 PTPDC1 SLC30A9 SNAPC1 SORT1 SRD5A3 ZNF207

Column: NIHMS636733-supplement-1.xlsx-Supplementary_Table_7-Unnamed_638
Caption: We searched publically available databases, published reports, and our unpublished sequencing data (**Supplementary Table 1**)
Genes (12): HACD2 KIF20B MAD2L1 NUP153 PEX5 PRKCSH PSMC2 SLC35E2B SNAPC3 SP100 SRGAP2C ZNF217

Column: NIHMS636733-supplement-1.xlsx-Supplementary_Table_7-Unnamed_639
Caption: We searched publically available databases, published reports, and our unpublished sequencing data (**Supplementary Table 1**)
Genes (12): JCHAIN KIF21B MAEA NUP155 PFAS PSME3 PTPN23 SLC35F2 SNRPA SPAG5 SSBP2 ZNF281

Column: NIHMS636733-supplement-1.xlsx-Supplementary_Table_7-Unnamed_640
Caption: We searched publically available databases, published reports, and our unpublished sequencing data (**Supplementary Table 1**)
Genes (12): IGLL1 MAGEF1 NUP54 PFDN6 PROCR PSMG4 PTPRC SLC37A4 SNRPD3 SPC25 SSH1 ZNF414

Column: NIHMS636733-supplement-1.xlsx-Supplementary_Table_7-Unnamed_641
Caption: We searched publically available databases, published reports, and our unpublished sequencing data (**Supplementary Table 1**)
Genes (12): IGSF9B KIFC1 MAGOH NUP62 PGAM5 PSMA1 PTGER2 PTPRE SLC4A7 SNX15 SQLE ZNF521

Column: NIHMS636733-supplement-1.xlsx-Supplementary_Table_7-Unnamed_642
Caption: We searched publically available databases, published reports, and our unpublished sequencing data (**Supplementary Table 1**)
Genes (12): IKBKE KLF12 MAN2A1 NUP88 PGK1 PSMA2 PTGES2 SLC9A1 SNX3 SREK1IP1 ST3GAL1 ZNF587

Column: NIHMS636733-supplement-1.xlsx-Supplementary_Table_7-Unnamed_643
Caption: We searched publically available databases, published reports, and our unpublished sequencing data (**Supplementary Table 1**)
Genes (13): IKZF1 KLHL18 MAN2A2 NXT1 PHACTR1 PSMA4 PTMA PWP2 SMAP2 SNX5 SRP19 ST7L ZNF593

Column: NIHMS636733-supplement-1.xlsx-Supplementary_Table_7-Unnamed_644
Caption: We searched publically available databases, published reports, and our unpublished sequencing data (**Supplementary Table 1**)
Genes (13): IL10RB KLHL23 MAP1LC3B OAZ1 PHACTR3 PSMA5 PTPRC QTRT1 SMARCC1 SOD1 SRP72 STAT2 ZNFX1

Column: NIHMS636733-supplement-1.xlsx-Supplementary_Table_7-Unnamed_645
Caption: We searched publically available databases, published reports, and our unpublished sequencing data (**Supplementary Table 1**)
Genes (11): IL12RB1 MAP2K1 OCA2 PHB1 PSMB10 PUS7 RAB11FIP1 SOX12 SRP9 STC2 ZNHIT2

Column: NIHMS636733-supplement-1.xlsx-Supplementary_Table_7-Unnamed_646
Caption: We searched publically available databases, published reports, and our unpublished sequencing data (**Supplementary Table 1**)
Genes (13): IL2RG KLRC4 MAP2K2 OCIAD1 PIAS2 PSMB3 PWP1 RAB27A SNIP1 SP4 SRSF1 STIM1 ZPBP

Column: NIHMS636733-supplement-1.xlsx-Supplementary_Table_7-Unnamed_647
Caption: We searched publically available databases, published reports, and our unpublished sequencing data (**Supplementary Table 1**)
Genes (13): IL4 KNTC1 MAP3K5 ODC1 PIGL PSMB4 QDPR RAB2B SNRNP40 SPAG5 SRSF10 STK3 ZRANB2

Column: NIHMS636733-supplement-1.xlsx-Supplementary_Table_7-Unnamed_648
Caption: We searched publically available databases, published reports, and our unpublished sequencing data (**Supplementary Table 1**)
Genes (13): ILF2 KPNA6 MAP4K4 OLA1 PIGW PSMB7 RAB32 RAD1 SNX19 SPAG6 SRSF11 STK39 ZSCAN5A

Column: NIHMS636733-supplement-1.xlsx-Supplementary_Table_7-Unnamed_649
Caption: We searched publically available databases, published reports, and our unpublished sequencing data (**Supplementary Table 1**)
Genes (13): ILF3 KRT2 MAP4K5 PA2G4 PIH1D2 PSMB9 RAB3IP RAD18 SORBS1 SPIB SRSF2 STK4 ZWINT

Column: NIHMS636733-supplement-1.xlsx-Supplementary_Table_7-Unnamed_650
Caption: We searched publically available databases, published reports, and our unpublished sequencing data (**Supplementary Table 1**)
Genes (12): IMMT KRT20 MAP7 PAICS PISD PSMC2 RAB4B RALGAPA2 SPATA6 SPTLC2 SRSF3 STX16

Column: NIHMS636733-supplement-1.xlsx-Supplementary_Table_7-Unnamed_651
Caption: We searched publically available databases, published reports, and our unpublished sequencing data (**Supplementary Table 1**)
Genes (12): IMP4 KRT31 MAPK1 PAIP2 PKP4 PSMC3 RAB8B RANBP1 SPEN SQSTM1 SRSF9 SUCNR1

Column: NIHMS636733-supplement-1.xlsx-Supplementary_Table_7-Unnamed_652
Caption: We searched publically available databases, published reports, and our unpublished sequencing data (**Supplementary Table 1**)
Genes (12): IMPA1 KRT32 MAPRE2 PAPPA PLA2G4A PSMC4 RABEPK RANGAP1 SPRN SRD5A1 SSB SYK

Column: NIHMS636733-supplement-1.xlsx-Supplementary_Table_7-Unnamed_653
Caption: We searched publically available databases, published reports, and our unpublished sequencing data (**Supplementary Table 1**)
Genes (11): IMPDH2 KRT83 PARG PLD6 PSMD12 RAD51D RBBP6 SPSB1 SREBF2 SSBP1 SYNJ1

Column: NIHMS636733-supplement-1.xlsx-Supplementary_Table_7-Unnamed_654
Caption: We searched publically available databases, published reports, and our unpublished sequencing data (**Supplementary Table 1**)
Genes (11): KYNU MARCKS PARP1 PLEKHH1 PSMD8 RALGAPA1 RBKS SRI SRRM1 SSBP2 SYTL1

Column: NIHMS636733-supplement-1.xlsx-Supplementary_Table_7-Unnamed_655
Caption: We searched publically available databases, published reports, and our unpublished sequencing data (**Supplementary Table 1**)
Genes (12): ING2 LAIR1 MARCKSL1 PARP2 PM20D2 PSMD9 RANGAP1 RBM12 SRP54 SRSF11 SSRP1 TAGAP

Column: NIHMS636733-supplement-1.xlsx-Supplementary_Table_7-Unnamed_656
Caption: We searched publically available databases, published reports, and our unpublished sequencing data (**Supplementary Table 1**)
Genes (12): ING3 LAIR2 MARK3 PARP3 PMPCA PSME2 RAP2A RBM25 SRP68 SRSF4 STARD7 TANK

Column: NIHMS636733-supplement-1.xlsx-Supplementary_Table_7-Unnamed_657
Caption: We searched publically available databases, published reports, and our unpublished sequencing data (**Supplementary Table 1**)
Genes (12): INHBA LAMB4 MAT2B PAX3 PMVK PSME3 RAPGEF2 RBM26 SRPRA SRSF8 STAT5A TAP1

Column: NIHMS636733-supplement-1.xlsx-Supplementary_Table_7-Unnamed_658
Caption: We searched publically available databases, published reports, and our unpublished sequencing data (**Supplementary Table 1**)
Genes (12): DISP3 INPP5E LAMC2 MATK PCBD2 PNO1 RARA RBM28 SRSF11 SS18L2 STIL TAPT1

Column: NIHMS636733-supplement-1.xlsx-Supplementary_Table_7-Unnamed_659
Caption: We searched publically available databases, published reports, and our unpublished sequencing data (**Supplementary Table 1**)
Genes (12): INSIG1 LAPTM5 MATN2 PCM1 PNP PTGES3 RBCK1 RCC1 SRSF2 SSU72 STK24 TATDN3

Column: NIHMS636733-supplement-1.xlsx-Supplementary_Table_7-Unnamed_660
Caption: We searched publically available databases, published reports, and our unpublished sequencing data (**Supplementary Table 1**)
Genes (11): INTS10 LARP4B MATR3 PCMT1 POLD2 PTH1R RBFA RDH10 SRSF5 SSX2IP STMN1

Column: NIHMS636733-supplement-1.xlsx-Supplementary_Table_7-Unnamed_661
Caption: We searched publically available databases, published reports, and our unpublished sequencing data (**Supplementary Table 1**)
Genes (12): INTS9 LARP7 MBD4 PCNA POLE4 PTP4A1 RBM15 RDH13 SRSF7 ST3GAL3 SUMO1 TBL1X

Column: NIHMS636733-supplement-1.xlsx-Supplementary_Table_7-Unnamed_662
Caption: We searched publically available databases, published reports, and our unpublished sequencing data (**Supplementary Table 1**)
Genes (12): INVS LBR MBNL2 PCNP POLR1B PTPN11 RBM39 RET SSB STAMBPL1 SUZ12 TCEA3

Column: NIHMS636733-supplement-1.xlsx-Supplementary_Table_7-Unnamed_663
Caption: We searched publically available databases, published reports, and our unpublished sequencing data (**Supplementary Table 1**)
Genes (12): IPO5 LCP1 MCCC2 PCYT1A POLR1C PTPRF RBM4 RFESD ST6GALNAC4 STK40 SYK TCF12

Column: NIHMS636733-supplement-1.xlsx-Supplementary_Table_7-Unnamed_664
Caption: We searched publically available databases, published reports, and our unpublished sequencing data (**Supplementary Table 1**)
Genes (12): IPO7 LDHA MCM3 PDCD10 POLR2D PTPRN RCBTB2 RFK STMN1 STOM SYNCRIP TCF4

Column: NIHMS636733-supplement-1.xlsx-Supplementary_Table_7-Unnamed_665
Caption: We searched publically available databases, published reports, and our unpublished sequencing data (**Supplementary Table 1**)
Genes (12): IQCB1 LDHB MDH1 PDE4C POLR2E PTPRU RCL1 RFTN1 STT3A STUB1 TACR3 TCP11L1

Column: NIHMS636733-supplement-1.xlsx-Supplementary_Table_7-Unnamed_666
Caption: We searched publically available databases, published reports, and our unpublished sequencing data (**Supplementary Table 1**)
Genes (12): IRAK1 LIAS MDH2 PDE6D POLR2F PTTG1 RCN1 STT3B STX10 TAF11 TES TRMT10C

Column: NIHMS636733-supplement-1.xlsx-Supplementary_Table_7-Unnamed_667
Caption: We searched publically available databases, published reports, and our unpublished sequencing data (**Supplementary Table 1**)
Genes (12): IRF2 LIF PDGFB POLR2H PTTG1IP RECK SAXO6 STX12 STX16 TAF2 TFAP2E TRMT10A

Column: NIHMS636733-supplement-1.xlsx-Supplementary_Table_7-Unnamed_668
Caption: We searched publically available databases, published reports, and our unpublished sequencing data (**Supplementary Table 1**)
Genes (12): IRF4 LILRA1 MED12 PDHA1 POLR3G PUF60 RET RGS14 STX7 SYNC TAF4 TFE3

Column: NIHMS636733-supplement-1.xlsx-Supplementary_Table_7-Unnamed_669
Caption: We searched publically available databases, published reports, and our unpublished sequencing data (**Supplementary Table 1**)
Genes (12): IRF5 LILRA3 MED13 PDK2 POLR3H PVALB RETN RHOF STYXL1 SYT7 TAF5 TGFBR1

Column: NIHMS636733-supplement-1.xlsx-Supplementary_Table_7-Unnamed_670
Caption: We searched publically available databases, published reports, and our unpublished sequencing data (**Supplementary Table 1**)
Genes (12): IRF8 LILRB4 MED17 PDK3 POP1 PXDN RFX3 RHOT2 SUCLG1 SZT2 TAF5L TGIF1

Column: NIHMS636733-supplement-1.xlsx-Supplementary_Table_7-Unnamed_671
Caption: We searched publically available databases, published reports, and our unpublished sequencing data (**Supplementary Table 1**)
Genes (11): IRX3 MED21 PDPK1 POP7 QKI RGS16 RMND5B SUGT1 TACC3 TAF9 TIGD7

Column: NIHMS636733-supplement-1.xlsx-Supplementary_Table_7-Unnamed_672
Caption: We searched publically available databases, published reports, and our unpublished sequencing data (**Supplementary Table 1**)
Genes (12): ISG20L2 LMNB1 MED4 PER1 PPAN QSOX1 RGS2 RNASE3 SUPT16H TADA3 TAGLN3 TIMP2

Column: NIHMS636733-supplement-1.xlsx-Supplementary_Table_7-Unnamed_673
Caption: We searched publically available databases, published reports, and our unpublished sequencing data (**Supplementary Table 1**)
Genes (11): GATB ITGA2B MED6 PPARGC1B RAB10 RHBDD1 RNASET2 SUPT5H TAF12 TARDBP TIRAP

Column: NIHMS636733-supplement-1.xlsx-Supplementary_Table_7-Unnamed_674
Caption: We searched publically available databases, published reports, and our unpublished sequencing data (**Supplementary Table 1**)
Genes (11): ITGA4 MEIS1 PEX11B PPIH RAB1A RHOBTB3 RNF126 SYK TAF1D TATDN2 TM2D1

Column: NIHMS636733-supplement-1.xlsx-Supplementary_Table_7-Unnamed_675
Caption: We searched publically available databases, published reports, and our unpublished sequencing data (**Supplementary Table 1**)
Genes (11): ITGB3BP MEN1 PEX14 PPP1R14B RAB2A RIOK1 RNF207 SYPL1 TAF5 TBCA TMEM116

Column: NIHMS636733-supplement-1.xlsx-Supplementary_Table_7-Unnamed_676
Caption: We searched publically available databases, published reports, and our unpublished sequencing data (**Supplementary Table 1**)
Genes (11): ITPK1 MEST PEX16 PPP1R27 RAB31 RIOK3 RNGTT TAF6L TAGLN2 TBP TMEM135

Column: NIHMS636733-supplement-1.xlsx-Supplementary_Table_7-Unnamed_677
Caption: We searched publically available databases, published reports, and our unpublished sequencing data (**Supplementary Table 1**)
Genes (11): ELOA ITPKC METAP2 PEX3 PPP2R2D RAB37 RIT1 ROPN1L TATDN2 TCEA1 TMEM143

Column: NIHMS636733-supplement-1.xlsx-Supplementary_Table_7-Unnamed_678
Caption: We searched publically available databases, published reports, and our unpublished sequencing data (**Supplementary Table 1**)
Genes (11): ELOC JARID2 MFAP1 PEX6 PPP2R5D RAB3A RNF126 RPGRIP1L TBC1D1 TCF12 TMEM154

Column: NIHMS636733-supplement-1.xlsx-Supplementary_Table_7-Unnamed_679
Caption: We searched publically available databases, published reports, and our unpublished sequencing data (**Supplementary Table 1**)
Genes (11): JRK MFNG PFDN6 PRADC1 RAB5C RNF146 RPIA TBC1D12 TCERG1 TESK2 TMEM170B

Column: NIHMS636733-supplement-1.xlsx-Supplementary_Table_7-Unnamed_680
Caption: We searched publically available databases, published reports, and our unpublished sequencing data (**Supplementary Table 1**)
Genes (10): JTB MGAT4B PFKFB4 PRCP RAB6A RNF185 TBC1D14 TCF20 TGIF2 TMEM65

Column: NIHMS636733-supplement-1.xlsx-Supplementary_Table_7-Unnamed_681
Caption: We searched publically available databases, published reports, and our unpublished sequencing data (**Supplementary Table 1**)
Genes (11): KARS1 MGST2 PFN1 PRDX1 RAB8A RNF2 RPL27A TBC1D5 TCF3 THRAP3 TMEM80

Column: NIHMS636733-supplement-1.xlsx-Supplementary_Table_7-Unnamed_682
Caption: We searched publically available databases, published reports, and our unpublished sequencing data (**Supplementary Table 1**)
Genes (12): FYRD1 KATNA1 LPAR2 MICU1 PHB1 PRDX4 RAB9A RNF41 RPS26 TCL1A TIMM17A TMEM87B

Column: NIHMS636733-supplement-1.xlsx-Supplementary_Table_7-Unnamed_683
Caption: We searched publically available databases, published reports, and our unpublished sequencing data (**Supplementary Table 1**)
Genes (12): ELOA KATNB1 LPAR4 MIF PHB2 PRG2 RABGGTA RNF7 RPS6KA4 TCP1 TIMM22 TNFAIP2

Column: NIHMS636733-supplement-1.xlsx-Supplementary_Table_7-Unnamed_684
Caption: We searched publically available databases, published reports, and our unpublished sequencing data (**Supplementary Table 1**)
Genes (12): KCNA1 LPCAT3 MINPP1 PIAS1 PRKACA PTBP3 RABIF RRP1 TDG TEX264 TIMM23B TIPE2

Column: NIHMS636733-supplement-1.xlsx-Supplementary_Table_7-Unnamed_685
Caption: We searched publically available databases, published reports, and our unpublished sequencing data (**Supplementary Table 1**)
Genes (12): KCNA6 LPGAT1 MIPEP PIGF PRKACB RAD50 RPAIN RRP12 TFAM THAP3 TIMM44 TNFRSF10B

Column: NIHMS636733-supplement-1.xlsx-Supplementary_Table_7-Unnamed_686
Caption: We searched publically available databases, published reports, and our unpublished sequencing data (**Supplementary Table 1**)
Genes (12): KCNN3 LPXN MIS18A PIGP PRKAR2B RAD51 RPL10L RRP15 TFAP4 THRAP3 TIMM8B TNFRSF10D

Column: NIHMS636733-supplement-1.xlsx-Supplementary_Table_7-Unnamed_687
Caption: We searched publically available databases, published reports, and our unpublished sequencing data (**Supplementary Table 1**)
Genes (12): KCTD20 LRIT1 MKRN1 PIK3C3 PRKRIP1 RAD54L RPL22L1 RRP1B TFDP1 THUMPD3 TIMM9 TNFRSF1B

Column: NIHMS636733-supplement-1.xlsx-Supplementary_Table_7-Unnamed_688
Caption: We searched publically available databases, published reports, and our unpublished sequencing data (**Supplementary Table 1**)
Genes (12): IRAG2 KHDRBS1 MLF2 PINK1 PRMT1 RAF1 RPL37 RRP7A TFDP2 THYN1 TLE3 TNRC6B

Column: NIHMS636733-supplement-1.xlsx-Supplementary_Table_7-Unnamed_689
Caption: We searched publically available databases, published reports, and our unpublished sequencing data (**Supplementary Table 1**)
Genes (12): KHDRBS2 LRRFIP1 MLH1 PKM PRMT3 RALGDS RPL5 RRP9 TFRC TIMM8B TLL2 TP53I13

Column: NIHMS636733-supplement-1.xlsx-Supplementary_Table_7-Unnamed_690
Caption: We searched publically available databases, published reports, and our unpublished sequencing data (**Supplementary Table 1**)
Genes (12): KHSRP LSM1 MLLT10 PKN2 PRMT5 RAN RPP40 RRS1 TGDS TKT TMED10 TPK1

Column: NIHMS636733-supplement-1.xlsx-Supplementary_Table_7-Unnamed_691
Caption: We searched publically available databases, published reports, and our unpublished sequencing data (**Supplementary Table 1**)
Genes (12): LSM14A MLLT3 PKP1 PRPF31 PUM3 RANGAP1 RPS6KA5 RUVBL1 THOP1 TM2D1 TMEM187 TPM4

Column: NIHMS636733-supplement-1.xlsx-Supplementary_Table_7-Unnamed_692
Caption: We searched publically available databases, published reports, and our unpublished sequencing data (**Supplementary Table 1**)
Genes (12): LSM6 MLST8 PCLAF PLA2G15 PRPS1 RAP1A RPS6KC1 RXYLT1 S100A11 TIMELESS TM9SF3 TRA2A

Column: NIHMS636733-supplement-1.xlsx-Supplementary_Table_7-Unnamed_693
Caption: We searched publically available databases, published reports, and our unpublished sequencing data (**Supplementary Table 1**)
Genes (11): LSS METTL25B MMS19 PLA2G4A PRPS2 RAP1B S100A8 STIMATE TIMM17A TMF1 WASHC5

Column: NIHMS636733-supplement-1.xlsx-Supplementary_Table_7-Unnamed_694
Caption: We searched publically available databases, published reports, and our unpublished sequencing data (**Supplementary Table 1**)
Genes (12): KHDC4 LTA MORF4L2 PLA2G6 PRR5 RARA RUFY2 SACS TIMM8A TMEM115 TMOD2 TRAF3IP3

Column: NIHMS636733-supplement-1.xlsx-Supplementary_Table_7-Unnamed_695
Caption: We searched publically available databases, published reports, and our unpublished sequencing data (**Supplementary Table 1**)
Genes (12): LTA4H MPDU1 PLOD3 PRR7 RBBP4 RUFY3 SAR1B TM9SF4 TMEM123 TMEM131L TMPO TRAPPC6A

Column: NIHMS636733-supplement-1.xlsx-Supplementary_Table_7-Unnamed_696
Caption: We searched publically available databases, published reports, and our unpublished sequencing data (**Supplementary Table 1**)
Genes (12): ICE1 LY75 MPP1 PLXNC1 PRRC2C RBM5 RUVBL2 SCAMP1 TMEM106C TMEM126A TMSB4X TRAPPC6B

Column: NIHMS636733-supplement-1.xlsx-Supplementary_Table_7-Unnamed_697
Caption: We searched publically available databases, published reports, and our unpublished sequencing data (**Supplementary Table 1**)
Genes (12): CEP162 LY86 MPST PMM2 PRTN3 RBM7 S100A8 SCARB1 TMEM123 TMEM126B TNFAIP1 TRIB2

Column: NIHMS636733-supplement-1.xlsx-Supplementary_Table_7-Unnamed_698
Caption: We searched publically available databases, published reports, and our unpublished sequencing data (**Supplementary Table 1**)
Genes (12): KIF11 LY9 MPV17 NEMP1 PMPCB PSMA2 RBX1 S100A9 SCD TMEM135 TNFRSF21 TRIB3

Column: NIHMS636733-supplement-1.xlsx-Supplementary_Table_7-Unnamed_699
Caption: We searched publically available databases, published reports, and our unpublished sequencing data (**Supplementary Table 1**)
Genes (12): KIF14 LYN MRE11 PMS1 PSMA5 RCE1 S100P SCFD2 TLCD5 TMPO TOPBP1 TRIM38

Column: NIHMS636733-supplement-1.xlsx-Supplementary_Table_7-Unnamed_700
Caption: We searched publically available databases, published reports, and our unpublished sequencing data (**Supplementary Table 1**)
Genes (11): KIF20B LYPLA1 MRPL3 PSMA7 RFC3 SAMD4B SCLY TMEM175 TMX1 TP53 TRIM39

Column: NIHMS636733-supplement-1.xlsx-Supplementary_Table_7-Unnamed_701
Caption: We searched publically available databases, published reports, and our unpublished sequencing data (**Supplementary Table 1**)
Genes (12): KIF21B M6PR MRPL49 PMVK PSMC2 RGS3 SAMD9L SCO2 TMEM201 TNFRSF17 TPP2 TRIM4

Column: NIHMS636733-supplement-1.xlsx-Supplementary_Table_7-Unnamed_702
Caption: We searched publically available databases, published reports, and our unpublished sequencing data (**Supplementary Table 1**)
Genes (12): KIF23 MAD2L1 MRPS15 PNO1 PSME3 RHEB SAP30 SCRIB TMEM218 TOE1 TPR TRIM8

Column: NIHMS636733-supplement-1.xlsx-Supplementary_Table_7-Unnamed_703
Caption: We searched publically available databases, published reports, and our unpublished sequencing data (**Supplementary Table 1**)
Genes (11): KIF2A MAGOH MRPS30 POLB PSMG4 RHOA SDC2 TMEM222 TOMM40 TPT1 TRIOBP

Column: NIHMS636733-supplement-1.xlsx-Supplementary_Table_7-Unnamed_704
Caption: We searched publically available databases, published reports, and our unpublished sequencing data (**Supplementary Table 1**)
Genes (12): KIF2C MAK16 MRPS31 POLD2 PTGER2 RHOB SCAF11 SDF2L1 TMEM234 TOP1 TRAP1 TSC22D3

Column: NIHMS636733-supplement-1.xlsx-Supplementary_Table_7-Unnamed_705
Caption: We searched publically available databases, published reports, and our unpublished sequencing data (**Supplementary Table 1**)
Genes (11): KIFC1 MAN1A2 MRPS35 POLD4 PTGER4 RHOC SCAF4 SDHC TMEM25 TRAPPC3 TSPAN31

Column: NIHMS636733-supplement-1.xlsx-Supplementary_Table_7-Unnamed_706
Caption: We searched publically available databases, published reports, and our unpublished sequencing data (**Supplementary Table 1**)
Genes (12): KLHL18 MAP1LC3B MSH2 POLE3 PTGES2 RIN1 SCAMP1 SEC62 TMEM39B TOP2A TRIB1 TTBK2

Column: NIHMS636733-supplement-1.xlsx-Supplementary_Table_7-Unnamed_707
Caption: We searched publically available databases, published reports, and our unpublished sequencing data (**Supplementary Table 1**)
Genes (12): KLRC4 MAP3K1 MSH6 POLH PTMA RING1 SCAPER SEH1L TMEM43 TOPBP1 TRIM24 TTC7B

Column: NIHMS636733-supplement-1.xlsx-Supplementary_Table_7-Unnamed_708
Caption: We searched publically available databases, published reports, and our unpublished sequencing data (**Supplementary Table 1**)
Genes (11): COA7 KNTC1 MAP3K9 MSMO1 POLR1B PUS7 RIPK2 SCARB1 TMEM50A TRIM25 TTYH3

Column: NIHMS636733-supplement-1.xlsx-Supplementary_Table_7-Unnamed_709
Caption: We searched publically available databases, published reports, and our unpublished sequencing data (**Supplementary Table 1**)
Genes (11): KPNA2 MAP4K1 MSN POLR1D RNF113A SCO1 SEMA4B TMEM51 TPP2 TRIM33 TUBA1A

Column: NIHMS636733-supplement-1.xlsx-Supplementary_Table_7-Unnamed_710
Caption: We searched publically available databases, published reports, and our unpublished sequencing data (**Supplementary Table 1**)
Genes (12): KPNA6 MAPK8 MTA1 POLR3A PWP1 RNF121 SCYL2 SENP3 TMEM59 TPX2 TRIM44 TUBE1

Column: NIHMS636733-supplement-1.xlsx-Supplementary_Table_7-Unnamed_711
Caption: We searched publically available databases, published reports, and our unpublished sequencing data (**Supplementary Table 1**)
Genes (11): KPNB1 MAPT MTCH2 POLR3D PWP2 RNPEP SCYL3 TNFRSF1B TRA2B TRIP13 TUG1

Column: NIHMS636733-supplement-1.xlsx-Supplementary_Table_7-Unnamed_712
Caption: We searched publically available databases, published reports, and our unpublished sequencing data (**Supplementary Table 1**)
Genes (11): KRAS MTHFD1 POLR3G QDPR RNPEPL1 SEC14L1 SERBP1 TNFRSF25 TRIAP1 TRMT6 TWIST1

Column: NIHMS636733-supplement-1.xlsx-Supplementary_Table_7-Unnamed_713
Caption: We searched publically available databases, published reports, and our unpublished sequencing data (**Supplementary Table 1**)
Genes (11): KRT2 MTHFD2 POLR3K QTRT1 ROMO1 SEC22C SERF1A TNKS2 TRIM24 TSC2 TXNIP

Column: NIHMS636733-supplement-1.xlsx-Supplementary_Table_7-Unnamed_714
Caption: We searched publically available databases, published reports, and our unpublished sequencing data (**Supplementary Table 1**)
Genes (12): KRT20 MASP2 MTIF2 POMT2 RAB32 ROR2 SEC24A SESN3 TOP2B TRIM31 TSEN34 TYROBP

Column: NIHMS636733-supplement-1.xlsx-Supplementary_Table_7-Unnamed_715
Caption: We searched publically available databases, published reports, and our unpublished sequencing data (**Supplementary Table 1**)
Genes (11): KRT31 MAT2A MTMR2 POU2F1 RABEPK RPAIN SEC24D SETD4 TRIP13 TSPY1 UBE2H

Column: NIHMS636733-supplement-1.xlsx-Supplementary_Table_7-Unnamed_716
Caption: We searched publically available databases, published reports, and our unpublished sequencing data (**Supplementary Table 1**)
Genes (12): KRT32 MATR3 MTR PPA1 RAD1 RPL10A SECISBP2L SFN TPCN2 TROAP TTC33 UBE2L6

Column: NIHMS636733-supplement-1.xlsx-Supplementary_Table_7-Unnamed_717
Caption: We searched publically available databases, published reports, and our unpublished sequencing data (**Supplementary Table 1**)
Genes (12): KRT9 MAX MTX2 PPAT RAD18 RPL11 SEH1L SFPQ TPRG1L TSR1 TTC4 UGGT1

Column: NIHMS636733-supplement-1.xlsx-Supplementary_Table_7-Unnamed_718
Caption: We searched publically available databases, published reports, and our unpublished sequencing data (**Supplementary Table 1**)
Genes (12): KYNU MBD2 MMUT PPFIA1 RALGAPA2 RPL18 SEL1L SFXN1 TRAK1 TTC39A TUBA1B UGGT2
